Source: Rummagene, which extracts columns of genes from supplementary tables. Genes are given as human symbols even where the study used another organism, and not in the table's order.

Genes (638): A1BG, ABCB6, ABCC1, ABCC4, ABCG2, ABHD14B, ACHE, ACKR1, ACP1, ACSL4, ACSL6, ACTB, ACYP1, ADA, ADD1, ADD2, ADSL, AGO2, AHCY, AKAP19, ALAD, ALB, ALDH1A1, ALDH9A1, ALDOA, ANK1, ANK2, ANXA1, ANXA2, ANXA7, AP2A1, AP2A2, AP2B1, AP2M1, APEH, APIP, APMAP, APOA1, APOC3, APOH, AQP1, ARF6, ARG1, ARL15, ARL6IP1, ARL6IP5, ART4, ASL, ATIC, ATL3, ATP11C, ATP1A1, ATP1B1, ATP1B2, ATP1B3, ATP2B1, ATP2B4, ATP5F1A, ATP5F1B, ATP6V0A1, ATP6V0C, ATP6V0D1, ATP7A, AZGP1, BAG2, BCAM, BCAP29, BKGD, BLMH, BLVRA, BLVRB, BNIP1, BPGM, BSG, BTN2A1, C1orf198, C2CD2L, C3, C4B, C4BPA, CA1, CA2, CA3, CALML3, CALML5, CALR, CANX, CAP1, CAPN1, CAPN5, CAPNS1, CAPZA1, CAPZA2, CAPZB, CASP14, CAT, CBR1, CCRL2, CCS, CCT2, CCT3, CCT4, CCT5, CCT6A, CCT7, CCT8, CD151, CD38, CD44, CD47, CD55, CD58, CD59, CD82, CD99, CDC42, CDC42SE2, CDC50A, CDSN, CHMP4A, CHMP6, CIB1, CISD2, CLTA, CNP, CNRIP1, CPNE1, CPNE3, CPOX, CPPED1, CPT1A, CR1, CRYGD, CSNK1A1, CSNK1G3, CSNK2A1, CSNK2B, CSTA, CSTB, CTSD, CUL1, CXADR, CYB5A, CYB5B, CYB5R3, CYBRD1, CYRIB, CYSTM1, DAAM1, DCD, DCXR, DDB1, DDI2, DDX23, DENR, DHRS11, DHX9, DLG1, DMTN, DNAJA4, DNAJB2, DNAJC5, DPP3, DSC1, DSC3, DSG1, DSP, DYNLL2, ECM1, EEF2, EFNB1, EHD1, EHD3, EIF2S1, EIF2S2, EIF2S3, EIF4B, EIF6, EMD, ENDOD1, ENO1, ENO2, EPB41, EPB41L2, EPB42, EPHX1, ERMAP, ESD, ESYT2, F11R, FABP5, FAH, FAHD2A, FBXO7, FDPS, FIS1, FKBP4, FLG, FLG2, FLOT1, FLOT2, FN3K, FSCN1, FTH1, FTL, GABARAPL2, GANAB, GAPDH, GAPVD1, GDE1, GDI1, GDI2, GFUS, GGCT, GLIPR2, GLO1, GLOD4, GLRX, GMDS, GMFB, GMPR, GMPR2, GNAI2, GNAI3, GNAS, GNB1, GNG5, GOLGA7, GOLT1B, GOT1, GPI, GPX1, GPX4, GRHPR, GSDMA, GSR, GSS, GSTM2, GSTO1, GSTP1, GYPA, GYPC, H2AC21, H3-7, H4C1, HAGH, HBA1, HBB, HBD, HBG1, HBG2, HBQ1, HDHD2, HEBP1, HMBS, HNRNPA2B1, HNRNPK, HPCAL1, HPRT1, HRAS, HRNR, HSD17B12, HSP90AA1, HSP90B1, HSPA2, HSPA5, HSPA8, HSPB1, ICAM4, IER3IP1, ILF2, ILF3, JUP, KATNAL2, KEL, KPLCE, KPNB1, KRAS, KRT1, KRT10, KRT13, KRT14, KRT16, KRT17, KRT19, KRT2, KRT4, KRT5, KRT6A, KRT6B, KRT6C, KRT73, KRT77, KRT78, KRT80, KRT9, LAMP1, LANCL1, LANCL2, LASP1, LCP1, LDHA, LDHB, LGALS3, LGALS9, LIN7C, LMAN2, LMNA, LNPK, LTF, LXN, LYZ, MAN2C1, MAT2A, MBLAC2, MDH1, MFSD1, MGST2, MIA3, MIF, MINPP1, MPDU1, MPP1, MPST, MPZL1, MSN, MTAP, MTHFD1, MTPN, MXRA7, MYADM, MYG1, MYH9, MYL4, NAP1L4, NAPA, NAPG, NAPRT, NAXE, NCCRP1, NCEH1, NCSTN, NECTIN1, NIF3L1, NME1, NME2, NPEPPS, NPTN, NQO2, NRAS, NSF, NUDT1, NUDT5, NUP155, NUTF2, P4HB, PAFAH1B1, PAFAH1B3, PAICS, PALS2, PARK7, PCBP1, PCMT1, PDCD6, PDCD6IP, PDIA3, PDZK1IP1, PEBP1, PEF1, PEPD, PGD, PGK1, PGLS, PGM2, PGRMC1, PGRMC2, PHB2, PI4K2A, PIEZO1, PIN4, PIP, PIP4K2A, PITHD1, PITPNA, PITPNB, PKLR, PKP1, PLIN3, PLP2, PLSCR1, PLSCR4, PNP, PNPLA6, POF1B, PPCDC, PPIA, PPIB, PPP1CA, PPP2R1A, PPP2R1B, PPP2R5B, PPP5C, PPP6C, PRDX1, PRDX2, PRDX4, PRDX6, PREP, PRKACA, PRKACB, PRKAR1A, PRKCSH, PRMT5, PRNP, PRPS1, PRRC1, PSMA1, PSMA2, PSMA3, PSMA4, PSMA5, PSMA6, PSMA7, PSMB1, PSMB2, PSMB3, PSMB4, PSMB5, PSMB6, PSMB7, PSMC1, PSMC2, PSMC3, PSMC5, PSMD2, PSMD3, PSMD4, PSMD6, PSMD7, PSME4, PSMF1, PTPRA, PURA, QDPR, RAB10, RAB11B, RAB14, RAB18, RAB1A, RAB1B, RAB21, RAB2A, RAB2B, RAB35, RAB39A, RAB3GAP2, RAB5A, RAB5B, RAB5C, RAB6A, RAB6B, RAB7A, RAB8A, RAB8B, RAC1, RAD23A, RALA, RALB, RAN, RAP1A, RAP1B, RAP2A, RAP2B, RBKS, RDH11, RDX, REEP5, RELL1, RER1, REXO2, RHAG, RHCE, RHOA, RHOT2, RNF11, RNF123, RP2, RPIA, RPL10A, RPL12, RTN3, RTN4, RUVBL2, S100A11, S100A4, S100A6, S100A7, S100A8, S100A9, SACM1L, SBSN, SCAMP4, SCCPDH, SCFD1, SCFD2, SCGB1D2, SEC22B, SEC61B, SELENBP1, SEMA7A, SEMG1, SERPINB1, SERPINB12, SERPINB3, SFT2D2, SGTA, SH3BGRL, SH3BGRL2, SH3BGRL3, SKP1, SLC14A1, SLC16A1, SLC22A23, SLC29A1, SLC2A1, SLC2A3, SLC2A4, SLC30A1, SLC37A4, SLC40A1, SLC44A2, SLC4A1, SLC7A1, SMIM1, SMIM5, SNAP23, SNCA, SOD1, SPTA1, SPTB, SRCAP, SRI, SSR1, ST13, STIP1, STOM, STX12, STX2, STX4, STX6, STX7, STXBP2, STXBP3, SVIP, SYNCRIP, SYNGR1, SYNGR2, SYPL1, TAGLN2, TALDO1, TBC1D24, TGM1, TGM3, THEM6, THOP1, TKT, TMBIM1, TMCC2, TMCO1, TMED1, TMED10, TMED2, TMED4, TMED7, TMED9, TMEM109, TMEM14C, TMEM167A, TMEM205, TMEM222, TMEM237, TMEM245, TMEM43, TMOD1, TMT1A, TMX1, TMX4, TP53I3, TPI1, TPM1, TPM3, TPP2, TRANK1, TRAP1, TSG101, TSN, TSNAX, TUBB4A, TXN, TXNDC17, TXNDC5, TXNL1, TXNRD1, UBAC1, UBE2N, UBE2O, UBE2V1, UROD, USE1, USP14, USP15, USP7, VAC14, VAMP2, VAMP3, VAPA, VAT1, VCP, VKORC1L1, VPS13A, VPS28, VTI1A, VTI1B, WBP2, WDR37, XG, XK, XPNPEP1, XPO1, YBX3, YOD1, YWHAB, YWHAE, YWHAG, YWHAZ, ZDHHC3, ZG16B, ZNF419
Column: mmc2.xlsx-Tab_5_-_One-pot-PG_Genes

Genes (673): A1BG, A2M, ABCA7, ABCB6, ABCC1, ABCC4, ABCG2, ABHD14B, ACHE, ACKR1, ACLY, ACP1, ACSL4, ACSL6, ACTB, ACYP1, ADA, ADD1, ADD2, ADD3, ADH5, ADISSP, ADK, ADSL, AGO2, AHCY, AIDA, AK1, AKR1B1, AKR7A2, ALAD, ALB, ALDH1A1, ALDH9A1, ALDOA, ANK1, ANK2, ANKRD13A, ANXA1, ANXA11, ANXA2, ANXA4, ANXA5, ANXA7, AP1B1, AP2A1, AP2A2, AP2B1, AP2M1, AP2S1, APEH, APIP, APOC3, APOH, AQP1, ARF6, ARG1, ARHGDIA, ARL15, ARL6IP1, ARL6IP5, ARRB1, ART4, ASL, ATIC, ATL3, ATP11C, ATP1A1, ATP1B2, ATP2B1, ATP2B4, ATP5F1A, ATP5F1B, ATP6V0A1, ATP6V0C, ATP6V1B2, ATP7A, ATP7B, AZGP1, BAG2, BCAM, BKGD, BLMH, BLVRA, BLVRB, BNIP1, BOLA2, BPGM, BSG, C2CD2L, C3, C4A, C9, CA1, CA2, CA3, CAB39, CALML5, CALR, CAND1, CANX, CAP1, CAPN1, CAPNS1, CAPZA1, CAPZA2, CAPZB, CASP14, CAT, CBR1, CCS, CCT2, CCT3, CCT4, CCT5, CCT6A, CCT7, CCT8, CD151, CD38, CD44, CD47, CD55, CD58, CD59, CD82, CD99, CDC42, CDC42SE2, CDSN, CHMP4A, CHMP6, CIB1, CISD2, CLTA, CLTB, CLTC, CMBL, CNP, CNRIP1, CPNE1, CPNE3, CPOX, CPPED1, CR1, CRYGD, CSNK1A1, CSNK1G3, CSNK2A1, CSNK2B, CSTA, CSTB, CTSD, CUL1, CXADR, CYB5A, CYB5B, CYB5R3, CYBRD1, CYRIB, CYSTM1, CZIB, DAAM1, DCD, DCXR, DDB1, DDI2, DENR, DHRS11, DHX9, DIAPH1, DLG1, DMTN, DNAJA4, DNAJB1, DNAJB2, DNAJC13, DNAJC5, DNM2, DPP3, DSC1, DSC3, DSG1, DSP, DYNLL2, EEF2, EFNB1, EHBP1L1, EHD1, EHD3, EIF2S1, EIF2S2, EIF2S3, EIF4A2, EIF4B, EIF5A, EIF6, EMD, ENDOD1, ENO1, ENO2, EPB41, EPB41L2, EPB42, EPHX1, ERMAP, ESD, ESYT1, EZR, F11R, F2, F8, FABP5, FAH, FAHD2A, FBXO7, FCHO2, FDPS, FIS1, FKBP4, FLG, FLG2, FLOT1, FLOT2, FN3K, FSCN1, FTH1, FTL, GABARAPL2, GAPDH, GAPVD1, GCLC, GCLM, GDE1, GDI1, GDI2, GET3, GFUS, GGCT, GLIPR2, GLO1, GLOD4, GLRX, GMDS, GMFB, GMPR, GMPR2, GNAI2, GNAI3, GNAQ, GNAS, GNB1, GNB2, GOLGA7, GOLM1, GOLT1B, GOT1, GPI, GPX1, GPX4, GRHPR, GRK6, GSN, GSR, GSS, GSTM2, GSTM3, GSTO1, GSTP1, GYPA, GYPC, H2AC21, H4C1, HAGH, HBA1, HBB, HBD, HBG1, HBG2, HBQ1, HDHD2, HEBP1, HMBS, HNRNPK, HPCAL1, HPRT1, HRAS, HRNR, HSD17B12, HSP90AA1, HSP90B1, HSPA2, HSPA5, HSPA8, HSPB1, ICAM4, IDE, ILF2, ILF3, IPO5, IPO7, ISG20, JUP, KATNAL2, KCNN4, KEL, KPLCE, KPNB1, KRAS, KRT1, KRT10, KRT13, KRT14, KRT16, KRT17, KRT19, KRT2, KRT4, KRT5, KRT6A, KRT6B, KRT6C, KRT77, KRT78, KRT80, KRT9, LAMP1, LANCL1, LANCL2, LASP1, LCP1, LDHA, LDHB, LGALS3, LGALS9, LIN7C, LMAN2, LMNA, LNPEP, LTF, LXN, LYZ, MAN2C1, MAT2A, MBLAC2, MDH1, METAP2, MIF, MINPP1, MPDU1, MPP1, MPST, MSN, MTAP, MTHFD1, MTPN, MYADM, MYG1, MYH9, MYL4, NAP1L1, NAP1L4, NAPA, NAPG, NAPRT, NAXE, NCCRP1, NCEH1, NCSTN, NECTIN1, NEDD4L, NEDD8, NIF3L1, NME1, NME2, NPEPPS, NPTN, NQO2, NRAS, NSF, NUDT1, NUDT5, NUTF2, OLA1, OXSR1, P4HB, PA2G4, PAFAH1B1, PAFAH1B3, PAICS, PALS2, PARK7, PCBP1, PCMT1, PDCD6, PDCD6IP, PDIA3, PEBP1, PEF1, PEPD, PGD, PGK1, PGLS, PGM2, PGRMC2, PI4K2A, PIEZO1, PIN4, PIP4K2A, PITHD1, PITPNA, PITPNB, PKLR, PKP1, PLIN3, PLP2, PLSCR1, PLSCR4, PNP, POF1B, PPCDC, PPIA, PPIB, PPME1, PPP1CA, PPP1CC, PPP2CA, PPP2R1A, PPP2R1B, PPP2R5B, PPP5C, PPP6C, PRAF2, PRDX1, PRDX2, PRDX4, PRDX6, PREP, PRKACA, PRKAR1A, PRKCSH, PRMT5, PRPS1, PRRC1, PSMA1, PSMA2, PSMA3, PSMA4, PSMA5, PSMA6, PSMA7, PSMB1, PSMB2, PSMB3, PSMB4, PSMB5, PSMB6, PSMB7, PSMC1, PSMC2, PSMC3, PSMC4, PSMC5, PSMC6, PSMD1, PSMD11, PSMD12, PSMD13, PSMD14, PSMD2, PSMD3, PSMD4, PSMD5, PSMD6, PSMD7, PSMF1, PTGES3, PTPA, PURA, QDPR, RAB10, RAB11B, RAB14, RAB18, RAB1A, RAB1B, RAB21, RAB2A, RAB2B, RAB35, RAB39A, RAB5A, RAB5B, RAB5C, RAB6A, RAB6B, RAB6C, RAB7A, RAB8A, RAB8B, RAC1, RAD23A, RALA, RALB, RAN, RAP1A, RAP1B, RAP2A, RAP2B, RARS1, RDX, REEP5, REXO2, RHAG, RHCE, RHOA, RNF11, RNF123, RNH1, RP2, RPIA, RPL10A, RPL12, RPL8, RTN3, RTN4, RUVBL1, RUVBL2, S100A4, S100A6, S100A7, S100A8, S100A9, SACM1L, SBSN, SCAMP4, SCFD1, SEC22B, SEC61B, SELENBP1, SELENOT, SEMA7A, SERPINB1, SERPINB12, SERPINB3, SERPINC1, SFT2D2, SGTA, SH3BGRL, SH3BGRL2, SH3BGRL3, SKP1, SLC12A3, SLC12A6, SLC12A7, SLC14A1, SLC16A1, SLC25A5, SLC29A1, SLC2A1, SLC2A4, SLC40A1, SLC43A3, SLC44A1, SLC44A2, SLC4A1, SLC7A1, SMIM1, SMIM5, SNAP23, SNCA, SNX2, SOD1, SPTA1, SPTB, SRCAP, SRI, SSR4, ST13, STIP1, STK11, STOM, STX12, STX4, STX7, STXBP2, STXBP3, SVIP, SYNCRIP, SYNGR1, SYNGR2, SYPL1, TAGLN2, TALDO1, TBC1D15, TBC1D24, TCP1, TGM1, TGM2, TGM3, THOP1, TKT, TMBIM1, TMED1, TMED10, TMED2, TMED4, TMED7, TMED9, TMEM109, TMEM14C, TMEM167A, TMEM222, TMEM237, TMEM63B, TMOD1, TMT1A, TMX1, TMX4, TP53I3, TPI1, TPM1, TPM3, TPM4, TPP2, TRANK1, TRAP1, TSG101, TSN, TSNAX, TUBB4A, TXN, TXNDC17, TXNDC5, TXNL1, TXNRD1, UBA1, UBAC1, UBE2N, UBE2O, UBE2V1, UGGT1, UROD, USP14, USP15, USP5, USP7, VAC14, VAMP2, VAMP3, VAPA, VAT1, VCP, VKORC1L1, VPS13A, VPS13C, VPS28, VPS37C, WBP2, WDR91, XK, XPNPEP1, XPO1, YBX3, YOD1, YWHAB, YWHAE, YWHAG, YWHAH, YWHAQ, YWHAZ, ZDHHC3, ZNF419
Column: mmc2.xlsx-Tab_6_-_Live-cell_1-PG_Genes

Genes (731): ABCA7, ABCB10, ABCB6, ABCC1, ABCC4, ABCG2, ABHD14B, ABHD16A, ACHE, ACKR1, ACLY, ACP1, ACSL3, ACSL4, ACSL6, ACTB, ACYP1, ADA, ADD1, ADD2, ADH5, ADK, ADSL, AGO2, AHCY, AIDA, AK1, AKAP19, AKR1B1, AKR7A2, ALAD, ALB, ALDH1A1, ALDH3B1, ALDH9A1, ALDOA, ALG5, ANK1, ANK2, ANKRD13A, ANXA1, ANXA11, ANXA2, ANXA4, ANXA5, ANXA7, AP1B1, AP2A1, AP2A2, AP2B1, AP2M1, AP2S1, APEH, APIP, APOA1, APOC3, AQP1, ARF6, ARG1, ARHGDIA, ARL15, ARL6IP1, ARL6IP5, ARRB1, ARRB2, ART4, ASL, ATIC, ATL3, ATP11B, ATP11C, ATP1A1, ATP1B2, ATP1B3, ATP2B1, ATP2B4, ATP5F1A, ATP5F1B, ATP6V0A1, ATP6V0C, ATP6V0D1, ATP6V1B2, ATP6V1C2, ATP7A, ATP7B, AZGP1, BCAM, BCAP29, BKGD, BLMH, BLVRA, BLVRB, BNIP1, BOLA2, BPGM, BSG, BTN2A1, C1orf198, C2CD2L, CA1, CA2, CA3, CAB39, CALML5, CALR, CAND1, CANX, CAP1, CAPN1, CAPN5, CAPNS1, CAPZA1, CAPZA2, CAPZB, CASP14, CAT, CBR1, CCS, CCT2, CCT3, CCT4, CCT5, CCT6A, CCT7, CCT8, CD38, CD44, CD47, CD55, CD58, CD59, CD99, CDC42, CDC42SE2, CDSN, CHMP4A, CHMP6, CIB1, CISD2, CLTA, CLTB, CLTC, CMBL, CNIH4, CNP, CNRIP1, CPNE1, CPNE3, CPOX, CPPED1, CPT1A, CR1, CRYGD, CSNK1A1, CSNK1G1, CSNK1G3, CSNK2A1, CSNK2B, CSTA, CSTB, CTDSP1, CUL1, CXADR, CYB5A, CYB5B, CYB5R3, CYBRD1, CYRIB, CYSTM1, CZIB, DAAM1, DAGLB, DCD, DCXR, DDB1, DDI2, DENR, DERL1, DHRS11, DHRS7B, DHX9, DIAPH1, DLG1, DMGDH, DMTN, DNAJA4, DNAJB1, DNAJB2, DNAJC13, DNM2, DPP3, DSC1, DSC3, DSG1, DSP, DYNLL2, ECM1, EEF1G, EEF2, EHBP1L1, EHD1, EHD3, EIF2S1, EIF2S2, EIF2S3, EIF4B, EIF5A, EIF6, ELMOD2, EMD, ENDOD1, ENO1, ENO2, EPB41, EPB41L2, EPB42, EPHB4, EPHX1, ERBIN, ERGIC1, ERMAP, ERP44, ESD, ESYT1, ESYT2, EZR, F11R, F8, FABP5, FAH, FAHD2A, FBXO7, FCHO2, FDPS, FIS1, FKBP4, FLG, FLG2, FLOT1, FLOT2, FN3K, FSCN1, FTH1, FTL, GABARAPL2, GANAB, GAPDH, GAPVD1, GCC2, GCLC, GCLM, GDE1, GDI1, GDI2, GET3, GFUS, GGCT, GLIPR2, GLO1, GLOD4, GLRX, GMDS, GMFB, GMPR, GMPR2, GNA11, GNA13, GNAI2, GNAI3, GNAQ, GNAS, GNB1, GNB2, GNB4, GOLGA7, GOLM1, GOLT1B, GOT1, GPI, GPX1, GPX4, GRHPR, GRK6, GSDMA, GSN, GSR, GSS, GSTM2, GSTM3, GSTO1, GSTP1, GUCD1, GYPA, GYPC, H2AC21, H4C1, HAGH, HBA1, HBB, HBD, HBG1, HBG2, HBQ1, HDHD2, HEBP1, HMBS, HNRNPK, HPCAL1, HPRT1, HRAS, HRNR, HSD17B12, HSP90AA1, HSP90B1, HSPA2, HSPA5, HSPA8, HSPB1, ICAM4, ILF2, ILF3, IPO5, IPO7, ISG20, JUP, KATNAL2, KEL, KPLCE, KPNB1, KRAS, KRT1, KRT10, KRT13, KRT14, KRT16, KRT17, KRT2, KRT4, KRT5, KRT6A, KRT6B, KRT6C, KRT77, KRT78, KRT80, KRT9, LAMP1, LANCL1, LANCL2, LASP1, LCP1, LDHA, LDHB, LGALS3, LGALS7, LGALS9, LIN7C, LMAN1, LMAN2, LNPEP, LNPK, LPCAT3, LTF, LXN, LYZ, MAN2C1, MARVELD2, MAT2A, MBLAC2, MDH1, METAP2, MFSD2B, MIF, MINPP1, MPDU1, MPP1, MPP7, MPST, MSN, MTAP, MTHFD1, MTPN, MYG1, MYH9, MYL4, NAP1L1, NAP1L4, NAPA, NAPG, NAPRT, NAXE, NCCRP1, NCEH1, NCSTN, NECTIN1, NEDD4L, NEDD8, NF2, NIF3L1, NME1, NME2, NPEPPS, NPTN, NQO2, NRAS, NSF, NUDT1, NUDT5, NUTF2, OLA1, OXSR1, P4HB, PA2G4, PAFAH1B1, PAFAH1B3, PAICS, PALS2, PARK7, PCBP1, PCMT1, PDCD6, PDCD6IP, PDIA3, PEBP1, PEF1, PEPD, PGD, PGK1, PGLS, PGM2, PGRMC1, PGRMC2, PI4K2A, PIEZO1, PIN4, PIP4K2A, PITHD1, PITPNA, PITPNB, PKLR, PKP1, PLIN3, PLP2, PLSCR1, PLSCR4, PNP, PNPLA6, POF1B, PPCDC, PPIA, PPIB, PPME1, PPP1CA, PPP1CC, PPP2CA, PPP2R1A, PPP2R1B, PPP2R5B, PPP5C, PPP6C, PRAF2, PRDX1, PRDX2, PRDX4, PRDX6, PREP, PRKACA, PRKACB, PRKAR1A, PRKAR1B, PRKCSH, PRMT5, PRNP, PRPS1, PRRC1, PSMA1, PSMA2, PSMA3, PSMA4, PSMA5, PSMA6, PSMA7, PSMB1, PSMB2, PSMB3, PSMB4, PSMB5, PSMB6, PSMB7, PSMC1, PSMC2, PSMC3, PSMC4, PSMC5, PSMC6, PSMD1, PSMD11, PSMD12, PSMD13, PSMD14, PSMD2, PSMD3, PSMD4, PSMD5, PSMD6, PSMD7, PSMF1, PTPA, PURA, PYCR3, QDPR, RAB10, RAB11B, RAB14, RAB18, RAB1A, RAB1B, RAB21, RAB2A, RAB2B, RAB35, RAB39A, RAB3GAP2, RAB5A, RAB5B, RAB5C, RAB6A, RAB6B, RAB6C, RAB7A, RAB8A, RAB8B, RAC1, RAD23A, RALA, RALB, RAN, RAP1A, RAP1B, RAP2A, RAP2B, RARS1, RBKS, RDH11, RDX, REEP5, RER1, REXO2, RHAG, RHCE, RHOA, RNF123, RNH1, RP2, RPIA, RPL10A, RPL12, RPL8, RPN1, RTN3, RTN4, RUVBL1, RUVBL2, S100A4, S100A6, S100A7, S100A8, SACM1L, SBSN, SCAMP3, SCAMP4, SCCPDH, SCFD1, SCFD2, SEC11A, SEC22B, SEC61A1, SEC61B, SELENBP1, SEMA7A, SERPINB1, SERPINB12, SERPINB3, SFT2D2, SGTA, SH3BGRL, SH3BGRL2, SH3BGRL3, SKP1, SLC12A6, SLC12A7, SLC14A1, SLC16A1, SLC25A3, SLC27A2, SLC29A1, SLC2A1, SLC2A3, SLC2A4, SLC30A1, SLC40A1, SLC43A1, SLC43A2, SLC43A3, SLC44A1, SLC44A2, SLC4A1, SMIM1, SMIM5, SNAP23, SNCA, SNX2, SOD1, SPCS2, SPTA1, SPTB, SRCAP, SRI, SSR1, SSR4, ST13, STIP1, STK11, STOM, STUB1, STX2, STX4, STX6, STX7, STXBP2, STXBP3, SURF4, SVIP, SYNCRIP, SYNE2, SYNGR1, SYNGR2, SYPL1, TAGLN2, TALDO1, TBC1D15, TBC1D24, TCP1, TGM1, TGM2, TGM3, THEM6, THOP1, TKT, TLCD4, TM9SF3, TMBIM1, TMC8, TMCC2, TMCO1, TMED1, TMED10, TMED2, TMED4, TMED7, TMED9, TMEM109, TMEM14C, TMEM167A, TMEM222, TMEM245, TMEM63B, TMOD1, TMPPE, TMT1A, TMX1, TMX4, TP53I3, TPI1, TPM1, TPM3, TPP2, TRAP1, TSG101, TSN, TSNAX, TUBB4A, TXN, TXNDC17, TXNDC5, TXNL1, TXNRD1, UBA1, UBAC1, UBD, UBE2N, UBE2O, UBE2V1, UGGT1, UROD, USE1, USP14, USP15, USP5, USP7, VAC14, VAMP2, VAMP3, VAPA, VAT1, VCP, VPS13A, VPS13C, VPS28, VPS37C, VPS45, VTI1B, WBP2, WDR1, WDR37, WDR91, XK, XPNPEP1, XPO1, YBX3, YIPF6, YOD1, YWHAB, YWHAE, YWHAG, YWHAH, YWHAQ, YWHAZ, ZG16B, ZNF419, ZW10
Column: mmc2.xlsx-Tab_7_-_Live-cell_2-PG_Genes

Paper: PMC12688689 (part 2 of 2)
